Paper: PMC8488679
Gene lists read by software from the paper's tables and supplementary files (Rummagene). Names were converted to human gene symbols, whatever the organism studied; row order is not kept.

Column: pnas.2106950118.sd03.xlsx-All_XL_data_COX_and_AIFM1-Gene_name_A
Genes (9): COX5A, AIFM1, COX6B1, COX6C, MT-CO2, COX6A2, COX4I1, COX5B, COXFA4

Column: pnas.2106950118.sd03.xlsx-All_XL_data_COX_and_AIFM1-Gene_name_B
Genes (10): COXFA4, COX4I1, MT-CO2, COX6A2, COX7B, COX6C, COX5A, AIFM1, COX6B1, COX5B

Column: pnas.2106950118.sd03.xlsx-Mapped_COX_cross-links-Gene_name_A
Genes (8): COXFA4, COX5B, COX5A, COX6A2, COX6B1, COX6C, MT-CO2, COX4I1

Column: pnas.2106950118.sd03.xlsx-Mapped_COX_cross-links-Gene_name_B
Genes (9): MT-CO2, COXFA4, COX5B, COX5A, COX7B, COX6C, COX6A2, COX4I1, COX6B1

Column: pnas.2106950118.sd03.xlsx-COX-AIFM1_interface_cross-links-Gene_name_A
Genes (5): AIFM1, COXFA4, COX6B1, COX6C, COX5A

Column: pnas.2106950118.sd03.xlsx-COX-AIFM1_interface_cross-links-Gene_name_B
Genes (6): COXFA4, COX6B1, MT-CO2, AIFM1, COX6C, COX6A2

Column: pnas.2106950118.sd01.xlsx-Cross-links-Gene_name_A
Genes (349): VAPB, HSPD1, HSP90B1, H2BC11, CAST, FH, ARL6IP5, COL6A2, GOT2, VDAC2, DES, SLMAP, SUCLG2, DLAT, KIF5B, TIMM21, STOML2, ENO3, CKAP4, LAMA2, EEF1A1, CYB5R3, TXNRD2, DECR1, IDH3B, ATP5ME, MYH6, GCDH, MB, ALDH2, CYC1, CHCHD3, NDUFS1, ACADVL, ABCB8, BCKDHA, OXCT1, NDUFV1, SLC25A6, NDUFS2, COL6A1, CPT2, SLC25A24, ATP5F1A, FGB, ACOT13, MAP4, ACADM, CRYZ, PDHA1, EZR, VCL, SLC25A13, CLPB, ABCB7, CEND1, RRBP1, STBD1, UQCR10, HSPB1, PCBD2, TNNI3, ECI2, YWHAG, CS, YWHAZ, SPTB, SUCLG1, PRDX3, CAVIN1, MRPL45, COQ8A, ZMYND8, ISOC2, MYL2, DCN, MYOM2, NDUFB1, NDUFS4, LETM1, COXFA4, SAMM50, HBB, LACTB, PGK1, UQCRC2, GOLGB1, CSRP3, LMNB1, AIFM1, DNAJA3, EEF2, MCCC1, NDUFA10, CYCS, GHITM, DCTN1, NLRX1, RPL7A, AGPAT5, MRPL12, COQ2, H2BC12, REEP5, HNRNPU, H1-10, CD34, ATP5MG, C1QBP, RPL13, SDHA, MTCH2, HNRNPA2B1, ACSS1, MIMS1, RPL9, SDHB, RPL18, GAPDH, APOL1, ATP5F1E, CDH13, MAOB, MYH1, ATP5PB, MECP2, MYH13, EEF1A2, PLGRKT, FECH, H1-0, H3-3A, UQCRFS1, TFAM, MYL3, VDAC1, HP1BP3, TIMM44, ATP1A1, MACROH2A1, MDH2, MYBPC3, NDUFA6, EPB41L2, SLC4A1, EHD2, CENPV, ATP5PD, H2AZ2, SOD2, COX5A, MT-ATP8, H2AJ, ALDH4A1, ALDH6A1, NNT, HSPA9, RAB1B, BDH1, NDUFS3, PHB2, SURF1, SLC25A31, H1-2, BSG, IMMT, PLEC, OGDH, TNNC1, UQCRB, ANXA2, UQCRC1, NDUFV2, ATP5IF1, ECHS1, ECH1, ACADL, DLD, TPM2, RPL14, CKM, PDHB, PFKM, AHNAK, NDUFB11, MYH9, ACADSB, CAVIN2, GPD2, NDUFA5, ALDH7A1, CKMT2, COL6A3, BCAP29, COX6C, FUNDC2, CASQ2, CEBPZOS, FLNC, MT-CO2, NDUFAF1, PDIA6, ATP5PO, MATR3, SLC25A12, DRG1, SPG7, HK1, GK, PDIA3, PACSIN3, SPTBN1, COX6A2, NDUFS6, NDUFA13, LAMB2, ACAT1, PDP1, RPL7, MYH7, ATP5PF, MLIP, NDUFS5, ALB, TMEM109, HADH, TMEM143, FAM162A, ATP5F1B, NDUFA12, OPA1, FIS1, HMGB1, TUFM, COX6B1, CCDC127, HSPE1, ACTA1, TPM1, SLC25A3, DNAJC11, ACAA2, RPL6, LAMA4, DHRS4, HSPA5, TRAP1, PYGB, NDUFA7, IDH3G, KGD4, AK3, TLN1, NDUFC2, NDUFB10, ATP5F1D, PCCA, IDH2, SYNM, GATD3, RPL19, ALDH5A1, GLUD1, LAMB1, MDH1, RPL4, BCAP31, NIPSNAP3A, COX4I1, RPL36, SRL, GSN, VDAC3, TOMM70, LMNB2, UQCRH, LMO7, CAVIN3, LONP1, SLC35A4, ALDOA, PNPT1, ETFA, TLN2, AK2, NDUFAB1, HSD17B10, ECI1, ATP1B1, PDHX, ETFB, DLST, RYR2, COX5B, ACSL1, APOH, CRAT, NDUFV3, ATP2A1, MAOA, COQ3, MXRA7, HMGN4, VIM, HSPA8, NDUFB9, CISD1, SCAMP3, HADHB, ACO2, NDUFS7, ATP2A2, APOO, NDUFA2, AFG3L2, MYOZ2, PHB1, NDUFA9, ITGB1, ATP5MK, COA3, PTGES2, EEF1G, ATP5F1C, FLNA, PERM1, B2M, NIPSNAP2, SLC25A4, LRPPRC, NDUFA8, CRYAB, RPL27, IDH3A, SMIM12, ETFDH, SUCLA2, NDUFB3, NDUFB4, ACTN2, MACROD1, TNNT2, SPTAN1, HADHA, SERPINH1, LMNA, MCCC2, HSPA1B, ATP5MF

Column: pnas.2106950118.sd01.xlsx-Cross-links-Gene_name_B
Genes (357): PYGB, COX5A, ATP2A2, ABCB8, MYH1, ETFB, AK3, MYOZ2, ALDOA, SERPINH1, PGK1, SURF1, SAMM50, UQCRFS1, MGST3, GHITM, GPD2, ALDH2, NDUFS1, UQCR10, HSPA8, ALDH5A1, FLNA, SMIM12, ACAT1, REEP5, EZR, COQ3, MRPL45, CYCS, NDUFB9, HBB, SLC25A4, NDUFV3, ENO3, MYH9, MT-ATP8, PDHA1, TOMM70, HK1, RPL7A, ETFA, HSPA1B, GLUD1, ATP1B1, MB, ATP1A1, ACSL1, DLST, APOO, ATP5IF1, BCAP29, ALDH7A1, MACROD1, HP1BP3, TMEM143, PNPT1, NIPSNAP3A, NDUFA13, ACADSB, BDH1, FGB, SPTAN1, TNNT2, ATP5MK, ATP5MG, CAVIN3, ACOT13, NIPSNAP2, FH, NDUFB11, TLN2, MYOM2, NDUFS7, ATP5PD, SYNM, LAMA4, APOH, BCKDHA, ATP5PB, SLC25A12, MT-CYB, NDUFA10, IDH2, TUFM, ITGB1, DES, MDH1, NDUFA7, MRPL12, PDP1, RYR2, DLD, MCCC1, HMGB1, CKAP4, OGDH, NDUFAB1, SPTB, RPL19, NDUFB10, HMGN4, VIM, VDAC2, B2M, MAP4, GOT2, RPL13, ARL6IP5, AK2, RRBP1, ECHS1, NDUFB1, TNNI3, EPB41L2, DHRS4, HSPB1, PERM1, TPM1, MYL3, CRAT, CEND1, H1-0, MDH2, HSPA9, HNRNPA1, HSPA5, RAB1B, NDUFA12, FECH, CKM, PLN, LETM1, UQCRB, MCCC2, HADHA, CENPV, PRDX3, RPL7, TFAM, MT-CO2, NDUFB3, EEF1A2, COX5B, LMNB2, PCBD2, TIMM21, COX4I1, SLC25A6, AHNAK, DSP, TPM2, ACSS1, ACTA1, PTGES2, ECH1, PDHX, ACADL, PFKM, ATP5F1B, COA3, AFG3L2, CD34, MIMS1, DLAT, COX6C, VDAC3, LMNB1, PDIA6, CKMT2, UQCRH, SRL, GCDH, ISOC2, NDUFC2, FUNDC2, MACROH2A1, MTCH2, NDUFV2, COX6B1, MAOA, ALDH6A1, MYL2, CHCHD3, COX6A2, MAOB, ACADM, H1-2, CRYZ, YWHAZ, H2BC12, HADHB, MYBPC3, STOML2, GOLGB1, CAVIN2, RPL14, C1QBP, TNNC1, TRAP1, COXFA4, PDHB, APOL1, CFAP36, EEF2, RPL27, HNRNPU, ACTN2, IDH3G, ACADVL, SCAMP3, HSPE1, CAVIN1, SLC35A4, NDUFB8, HSD17B10, ABCB7, COL6A3, NDUFB2, NDUFB5, ETFDH, ATP2A1, NDUFA1, STBD1, ALB, PDIA3, MATR3, LAMB1, MYH7, AGPAT5, CDH13, ARHGEF1, DNAJA3, HSPD1, GSN, ATP5F1E, HADH, COL6A1, RPL18, SUCLG2, FAM162A, CRYAB, COQ8A, SLC25A24, CLPB, TIMM44, MLIP, ALDH4A1, ATP5F1A, SDHB, OXCT1, UQCRC2, HSP90B1, ECI2, EHD2, NDUFA2, SPTBN1, TNNI1, NDUFA5, IMMT, SOD2, H2AZ2, NDUFV1, VAPB, PACSIN3, LONP1, VDAC1, YWHAG, OPA1, ANXA2, SLC25A5, CS, COX7B, IDH3B, DNAJC11, CASQ2, H1-10, TXNRD2, CYB5R3, UQCRC1, ACO2, IDH3A, GAPDH, DECR1, VCL, COQ2, NDUFS4, ECI1, LMNA, CSRP3, CAST, MYH6, DCTN1, NDUFS2, ACAA2, PLEC, EEF1G, SLC25A3, ATP5MF, ATP5F1C, CCDC127, SLC25A13, VAPA, CEBPZOS, RPL9, NLRX1, NDUFA8, ATP5PF, GATD3, BSG, AIFM1, KGD4, SLC4A1, GK, H3-3A, DCN, MECP2, TLN1, SUCLG1, SPG7, NDUFB4, PHB1, LAMC1, ATP5PO, RPL36, LACTB, IDH1, BCAP31, EEF1A1, NDUFAF1, SDHA, H2BC11, COL6A2, TMEM109, NDUFA6, RPL4, SUCLA2, MXRA7, CISD1, PCCA, NNT, FIS1, LRPPRC, H2AJ, RPL6, NDUFS5, KIF5B, NDUFA9, FLNC, ATP5ME, CPT2, PHB2, LMO7, NDUFS3, CYC1, SLMAP, PLGRKT

Column: pnas.2106950118.sd01.xlsx-QC_cross-links-Gene_name_A
Genes (48): COX6B1, NDUFS6, SDHB, COX4I1, ATP5MK, NDUFS1, COX6C, MT-ATP8, ATP5PD, MT-CO2, NDUFA13, NDUFA6, ATP5ME, UQCRC1, ATP5F1A, UQCR10, NDUFA8, ATP5PB, NDUFV1, UQCRC2, COX6A2, UQCRH, COX5B, ATP5F1C, CYC1, NDUFS5, COXFA4, NDUFV2, NDUFS3, ATP5F1B, NDUFAB1, NDUFS2, UQCRFS1, NDUFB11, NDUFA2, NDUFB9, NDUFC2, ATP5PF, ATP5F1E, NDUFS4, ATP5PO, UQCRB, NDUFA10, NDUFA5, NDUFA7, NDUFV3, ATP5IF1, ATP5F1D

Column: pnas.2106950118.sd01.xlsx-QC_cross-links-Gene_name_B
Genes (48): COX5B, NDUFB9, NDUFS4, NDUFA1, ATP5F1E, MT-CO2, NDUFA13, NDUFC2, UQCR10, NDUFV3, ATP5PF, NDUFA8, NDUFV2, MT-CYB, NDUFB11, NDUFV1, COX4I1, COXFA4, NDUFB5, ATP5F1A, NDUFA12, MT-ATP8, UQCRC1, ATP5IF1, NDUFA6, NDUFS3, NDUFS1, COX6C, ATP5F1B, ATP5PD, ATP5F1C, ATP5MK, SDHA, NDUFS2, NDUFS5, UQCRFS1, ATP5PB, COX6B1, ATP5ME, NDUFA10, NDUFA5, UQCRH, UQCRC2, ATP5PO, NDUFA7, COX6A2, COX7B, CYC1

Column: pnas.2106950118.sd04.xlsx-Cross-links_mapped_COX-AIFM1-Protein_A
Genes (7): MT-CO2, COX6A2, COX5A, COX6B1, AIFM1, COXFA4, COX6C

Column: pnas.2106950118.sd02.xlsx-CP_data_OXPHOS_AIFM1-Unnamed_8
Genes (66): NDUFS5, NDUFA12, MT-ND5, NDUFA8, NDUFV3, ATP5MG, SDHC, COX7B, NDUFB11, NDUFA3, NDUFB4, NDUFB7, NDUFS2, ATP5PB, MT-ND2, UQCRC1, NDUFA9, SDHB, NDUFA1, NDUFS7, NDUFB3, NDUFB5, CYC1, UQCRFS1, COX5B, SDHA, UQCRH, COX7C, NDUFC1, NDUFA11, MT-ATP6, NDUFA5, NDUFS3, NDUFA6, NDUFS1, UQCRC2, COX4I1, MT-CO3, MT-CO1, NDUFA10, ATP5MC1, UQCRB, NDUFS4, COXFA4, COX6A1, NDUFS6, MT-ND1, UQCR10, COX5A, NDUFS8, ATP5PO, ATP5MK, NDUFA2, MT-CO2, ATP5PF, NDUFB1, UQCRQ, NDUFB8, AIFM1, NDUFB2, COX6C, MT-ND4, NDUFAB1, NDUFV2, NDUFB6, NDUFC2
